Gene lists read by software from the paper's tables and supplementary files (Rummagene). Names were converted to human gene symbols, whatever the organism studied; row order is not kept.

Genes (20): CCDC85B, CCL21, CLEC3B, COX4I2, FPR1, HBB, HES4, IFI27, KANK3, KLHL38, METRN, NT5C1A, RBP7, S100A12, S100A8, S100A9, SHANK3, SOX18, TENM2, XAF1
Column: v1.xml-Table_3-Genesymbol

Paper: PMC6203633
